Source: Rummagene, which extracts columns of genes from supplementary tables. Genes are given as human symbols even where the study used another organism, and not in the table's order.

Genes (11): ACKR2, C2, C3, C4A, C5, C6, C7, DIO2, DIO3, MAB21L3, UBA7
Column: fvets-08-756486.nxml--Unnamed_0
Caption: = 639,738, D = 640,981 original sequences were obtained in the 16 fecal samples (**Table 1**)  The sequencing data processing results of fecal samplesC1C2C3C4C5C6C7C8D1D2D3D4D5D6D7D8

Paper: PMC8551490
